Paper: PMC13437981
Gene lists read by software from the paper's tables and supplementary files (Rummagene). Names were converted to human gene symbols, whatever the organism studied; row order is not kept.

Column: sj-xlsx-1-jnd-10.1177_22143602261458436.xlsx-Inc_serum_Inc_tissue-Unnamed_4; sj-xlsx-1-jnd-10.1177_22143602261458436.xlsx-Inc_serum_Inc_tissue-Unnamed_4
Genes (102): THY1 MAPRE1 ERP29 ANP32B NECAP2 PENK DNM1 PLA2G2A KLHL2 SERPINB1 TBCB PPT1 SRGAP2 MYBPH FOXP1 RHOC IFI16 MOB1B PSME2 VSTM4 LUM EFHD2 TRUB1 FUBP3 PSAP CAPN2 KCTD10 DAB2 FOLR2 MNDA CCDC80 HCLS1 SRI VIM LST1 FREM1 NMI LDOC1 MYL6B PPM1F ITM2B EEF1A1 COL6A3 S100A16 TNNT2 HSPA6 THBS3 CXCL14 ASAH1 MFAP4 PDGFRL NHERF1 RAB31 OXCT1 PCDHGA2 LGALS1 SDCBP MAN1C1 TKT GK5 AMPD2 MICAL1 LSP1 SHD SFRP4 PGLS CILP CCL18 TPPP3 ARHGAP36 LASP1 NUDT5 EXOSC1 SH3BGRL3 LDHB AIF1L PYGL MAN1B1 ZWILCH PRPS2 UGDH SAMSN1 FGL2 CADM2 MAGED1 MYL5 TP53I3 XRCC4 BUD31 TBCA ARHGDIB CDC25B STMN2 PFN1 GUK1 NNMT RAB43 NHLRC3 PDLIM4 CRIP1 HHEX SHC1

Column: sj-xlsx-1-jnd-10.1177_22143602261458436.xlsx-Inc_serum_Dec_tissue-EntrezGeneSymbol; sj-xlsx-1-jnd-10.1177_22143602261458436.xlsx-Inc_serum_Dec_tissue-EntrezGeneSymbol
Genes (76): GOT2 MLEC PRKG1 USO1 PHYH BTG2 ALDH2 CMBL RAB21 SHMT1 DLAT UBE2E3 LMOD1 QDPR EIF1B ZFAND5 AAMDC EIF3J PFKM RAD23A PGAM2 MYBPC2 IDI2 ALDH5A1 MDH2 USP25 GPD1 CKMT2 FBP2 ENO3 BAG3 MAD2L2 FKBP4 OSBPL1A FKBP5 TPST2 PIANP MAP2K6 TNNI2 EIF4B FHOD1 COX5A UBE2G1 DCXR FLII CUL1 PEBP1 LRRC20 MTHFD1 VPS4A WWP1 RNF114 GOT1 PPP1R1A MBNL1 TMOD1 ENSA INPP5A NAA10 JPH1 TRIP10 SCGB1D2 CKM PSMC3 LACTB2 COQ9 HSPA9 PREP GRB10 TXNRD1 DUSP3 UBL4A HSPA2 PTP4A1 PGM1 NRDC

Column: sj-xlsx-1-jnd-10.1177_22143602261458436.xlsx-Dec_serum_Inc_tissue-EntrezGeneSymbol; sj-xlsx-1-jnd-10.1177_22143602261458436.xlsx-Dec_serum_Inc_tissue-EntrezGeneSymbol
Genes (43): GPNMB TCEAL7 ISLR2 CD109 ACP5 A2M AOC3 CENPW SPP1 NCF4 SYTL2 ANTXR2 ALCAM IRF9 ARHGAP24 ARPC5 TDO2 PROS1 GMFG FAP CLEC10A PIEZO1 SCARA5 VCAN PLBD1 SELPLG CLTA PROM1 C3 THSD1 SUSD1 FMOD GLB1 TCEAL8 TMEM119 GIMAP6 F13A1 CREB3L2 ANXA5 CLEC11A PLXND1 MXRA7 ARPC1B

Column: sj-xlsx-1-jnd-10.1177_22143602261458436.xlsx-Dec_serum_Dec_tissue-EntrezGeneSymbol; sj-xlsx-1-jnd-10.1177_22143602261458436.xlsx-Dec_serum_Dec_tissue-EntrezGeneSymbol
Genes (13): COX7A1 SMIM3 PDK2 TULP1 STOML2 BLVRB POLR2J HMGA1 UBE2B ENPP5 ART3 ACADL RORC
